Paper: PMC8579529
Source: Rummagene, which extracts columns of genes from supplementary tables. Genes are given as human symbols even where the study used another organism, and not in the table's order.

Column: 13098_2021_752_MOESM1_ESM.xlsx-Table_S1-Unnamed_1
Caption: using FDR < 0.05 (Leptin, Fatty acid-binding protein 4 (FABP4), Tissue-type plasminogen activator (t-PA), Interleukin-**1**  Additional file 1: Table S1. Relationships between the 86 evaluated proteins and the five components of the metabolic syndrome (MetS) in the cross-sectional evaluation in PIVUS. Odds ratio (OR) and 95% CI are geiven together with -pvalue for each ot the five components. GLU = glucose, BP = blood pressure, HDL = HDL-cholesterol, TG = triglycerides, WC = waist circumference. A p-value of 0 denotes a p-value < 10–7. The short names of the proteins are used in Fig. 4. Table S2. Relationships between the 86 evaluated proteins and the five components of the metabolic syndrome (MetS) in the cross-sectional evaluation in ULSAM. Odds ratio (OR) and 95% CI are given together with p-value for each of the five components. GLU = glucose, BP = blood pressure, HDL = HDL-cholesterol, TG = triglycerides, WC = waist circumference. A p-value of 0 denotes a p-value < 10–7. The short names of the proteins are used in Fig. 4. Table S3. Relationships between SNPs in the region of the genes for IL-1 alpha and beta on chromosome 2 and the metabolic syndrome (MetS) in UK biobank (Lind L. Metab Syndr Relat Disord. 2019;17:505-11)
Genes (63): PLAUR CCL4 CSF1 CCL2 ESM1 IL18 PRL IL27 GAL EGF CXCL16 HAVCR1 TNFSF11 KITLG CSTB XPNPEP2 GDF15 RNASE3 SELE TNFRSF10B TNFSF14 DKK1 MPO SELPLG TF CX3CL1 SRC CXCL1 CTSL TNFRSF1B TNFRSF11B CD40LG PAPPA CD40 FAS LEP MMP7 REN CTSD CXCL6 S100A12 FABP4 MMP12 VEGFD TNFRSF1A SPON1 MMP3 IL1RN IL6 AGRP KLK6 PECAM1 TEK MMP10 MB IL6R HGF TNFSF10 RETN KLK11 CCL20 CCL3 PTX3

Column: 13098_2021_752_MOESM1_ESM.xlsx-Table_S2-Unnamed_1
Genes (67): KLK6 MMP12 IL18 TF PRL TNFSF11 TNFRSF1B KLK11 IL27 GDF15 PAPPA PTX3 IL1RN FABP4 LEP HAVCR1 ESM1 S100A12 CCL4 MMP10 CX3CL1 CTSL AGRP CTSD RNASE3 PLAUR GAL XPNPEP2 REN IKBKG MB CCL2 SIRT2 SELPLG CSTB IL6 CCL20 CXCL16 PECAM1 CCL3 TNFRSF10B TEK CXCL1 CD40 EGF TNFSF10 TNFRSF1A MMP3 HGF VEGFD RETN IL6R CXCL6 MMP7 KITLG MPO TNFSF14 SRC TNFRSF11B NGF NPPB FAS SPON1 CD40LG SELE DKK1 CSF1
